Gene lists read by software from the paper's tables and supplementary files (Rummagene). Names were converted to human gene symbols, whatever the organism studied; row order is not kept.

Genes (1657): ZBED5 KCNB1 FGF13 ALG14 SLC2A2 RAB4A TRAT1 SCML1 L3MBTL3 ZNHIT6 CABLES2 EGLN3 TMED3 CALHM5 ZNF627 DMXL2 SERPINB3 TGFBR3 LHFPL2 HIC2 RHOJ CREBZF CIBAR1 CCDC85C CDH7 STXBP5L SNX7 GTF2IRD2B FRRS1L LYSMD2 DTWD2 ASCC2 CBLN2 MTOR CREBRF DYDC2 KMT2A BLTP1 PROCR OLFM3 SECISBP2L RALBP1 MORN2 PIGN NLGN1 POU2F2 ZDHHC2 ATP2B2 C3orf49 OTUD4 CXCR4 SNAI2 MED1 LENG8 NFATC4 ANKRD40 LEP CATSPERB ABCA4 PABPC1L2A NPHP1 PLXNC1 MRPS22 GOPC RSF1 LOC124900286 DSC2 UQCRB PAXIP1 ZIC2 AGO3 POLR3B CACUL1 PDIA5 CDKL3 TGOLN2 ABCA5 EFNA5 FYCO1 PI4K2A LRRTM4 COL15A1 CLSTN2 CNIH1 UNC79 YWHAB CAST BPY2C BTAF1 GDE1 VKORC1L1 RMND5A FBXO22 PRDM5 ZNF764 WASHC2A CNOT6L RGL2 CPT1A ESRRG FRY CCDC93 SLC13A1 B3GALT2 ZNF710 ZFP90 BPY2B HS6ST3 RBM15B KCNJ13 WDR7 ARHGAP12 OPN3 RPS6KA5 SLFN12L NAP1L5 CCDC6 SAR1B PKHD1 SSR1 ARK2N DPP8 HSD17B11 DNMT1 MEF2C DMD ARPP21 CD5 GRAMD2B GABRA2 FZD3 RBMS2 AP3B1 GOT2 CHAMP1 DIPK2B SMARCD2 IGFBP4 NEGR1 RECK MCM6 ASAH2 DDX17 KDM6A DEDD STK25 NFIC MANEA PCSK1 FLRT3 UBE2N SPINK13 CREB3L2 DOCK9 FRK TINAGL1 VTI1B MEIS1 ZSWIM6 PGGT1B GMEB2 MYOCD CCAR1 ATG4A TAFA4 TMPRSS11A ZRANB1 P4HA2 SRD5A3 NCALD POLR3H GSK3B GNAI3 COL1A2 TNRC6B PPP2R5A VWA3A COL4A3 PRRX2 DDIAS HIC1 MINDY2 MAPK9 PARP16 NUS1 MFAP3L VCL YPEL1 SP100 RGS9 MTHFD2 CMSS1 MARCHF7 SOX30 TP53BP2 VLDLR PTMA GUCY1A2 RAB27A RNF150 SLC60A2 RBFOX3 ZMYM5 FAM219A NSFL1C KBTBD3 POU4F1 KIF6 SLIT2 TMED7-TICAM2 ATP2B1 AFF2 CHST15 MPP1 A1CF EXPH5 FCGR2A GOLGB1 KLHL31 TICAM2 CDH13 GRIN2B LGR4 MTUS1 AP5M1 CHRNA9 EME2 KIAA1958 KIF1B HDGFL3 ADD2 CDKN2A DSEL LDLRAD4 MANSC1 BAAT TOMM70 ADGB HBP1 DDHD2 ZNF185 MAML2 LRRC41 ZBTB10 CCDC88C MTRF1L TRIM71 DNAI7 ATG16L1 NUDT16 SMIM21 LYST HPS5 PLEC VASH2 CCDC25 TIA1 SVOP TCEANC2 ST8SIA3 ITGA11 CNTN3 IGSF23 NCKAP1 KCNQ5 KLF12 UQCC3 LACC1 ABI1 NAIP METTL6 DGKI SAA2 EDC3 MRPL42 ADAMTS5 INSIG1 KCNA2 TCF7L2 CPEB1 SH2B3 GPR161 CYP2R1 THADA RAC1 FMNL2 TP53INP2 RAB8A H2BW2 SHROOM3 UBE3C KCTD16 SLC35F1 DTWD1 SORT1 ENOX2 NUTF2 ZPBP2 APOBEC3D RBMX ZNF460 DSG4 LARP1 MAP1A KLF7 NPL GFI1 TAX1BP1 ZNF383 SLCO1C1 APOL6 SMAD3 CIPC USP18 DCLK1 CTIF NSD3 CSGALNACT1 TYW3 KIF11 ZMIZ1 COL3A1 WBP2NL SLC9A7 CBFA2T2 SLC44A1 GABPA ANKRD50 SANBR ADH1B USP31 WNK1 IFI44L RNF38 PCNX4 IGF2BP2 NCOA1 HAS3 TTC7B G3BP2 SSMEM1 WDR48 SCN8A GADD45A ANKRD28 ZSCAN4 KPNB1 TNNI3K GCLM TSPAN3 PSEN1 KCNV1 ROR1 LRRN3 GRSF1 PABPC4L FCGR3A PLEKHA3 TAB2 NRBP2 DUSP10 POU2F1 UNC5D GNS RAP1B TNR MARCHF1 MPLKIP MEF2D MIGA2 GIMAP6 ABCA9 MARCHF8 MSH5 ZNF507 IFIT2 MITF PTGER3 NDST3 ZC3H14 LYVE1 ZNF554 ADIPOR2 SMAD2 GNAI1 DNAJC6 SPG21 GAL3ST3 ROCK1 HDAC5 SLC30A7 DAPP1 LCOR SEMA3A SLC9B2 THAP2 SLAMF1 C6 DLG3 RHOBTB1 CDK13 FBXW2 DESI1 KDM4A SDAD1 FSD1L ZNF746 PLPP1 GRIN2A ZBTB5 ANO3 MARCHF6 SART1 TRIM72 ZNF644 FOXP1 FAT1 UBE2Z SLC4A3 CHODL TRPC4 BTG2 RALGPS2 SLCO3A1 BTBD7 SIM1 MEGF10 CD86 PDGFD CDK8 MEF2A PIGT STXBP4 SLC12A5 TMTC2 DGKH GORAB PFN2 EFCAB10 NCAM2 BCL6 SPTBN1 ISCU LRRC46 EIF4G3 LEMD1 PNMA2 DUSP6 SMC5 ADGRE2 PIK3R3 AJM1 AGTR2 ATN1 LGR5 KCNAB1 CPEB3 NEDD9 PIAS2 CDH8 PTPN22 NR1D2 GDI2 SH3GL2 NSUN5 TENT5D IQCH SLC25A24 ODF2L TBC1D19 TMEM156 JOSD1 SOX1 NADK2 ZNF808 SGO2 PEDS1 NFATC2 CSNK2A2 CACNB4 ALDH1A2 ESCO2 BRPF3 FAM13B FAM184B DPF3 STYX TMEM213 BCL2L11 MDGA2 PRDM1 SMCHD1 MAD2L1 TBPL2 EML6 TBPL1 HIBADH MYCBP2 GIMAP2 PCDH11Y PALLD ANKRD26 CXCL11 UIMC1 EDEM3 SETMAR USP15 DGKB NR2F6 NT5DC3 FNIP1 ATP2B4 WLS MICOS10 FZD6 DPY19L4 ZNF141 SNAI3 CTDNEP1 CCDC138 PPTC7 LRTM3 TCEAL4 ORC4 LRP8 PXDN LINGO4 HFM1 DBF4 ARPIN GFRA1 MTMR4 BCLAF1 GGCT WIPF3 ARNT DKK2 OPALIN CDC42 FSTL1 FUT9 ENTPD5 DUSP1 PRLR UBN2 UQCC5 STARD13 NPFFR1 RABGAP1L CYP1B1 BCAT1 USP49 VEZT CBFA2T3 COX18 VCP PRR14L IREB2 POTEC USP34 DYM CERS2 MASP1 MAP3K15 RUNX1 KCND3 SEPTIN2 SGTB CNTN1 HMGXB4 SETD1B TPO CACNG3 PTDSS2 EHF IRAK1BP1 IFNW1 LRR1 PCGF5 RASAL2 AP3S1 B4GALT5 CNTD1 HDGFL1 GRAP2 TBCEL DYNC1LI2 HECA CABP1 ODR4 ADGRG4 ITM2C SASH1 TRERF1 STX7 TTC28 CLVS1 CAP1 SOCS7 IGF2BP3 CCDC83 EWSR1 PRPH TMX4 TECTA MIPOL1 ANTXR2 BMP6 RCC1 PLCB1 SPOCK3 CCDC112 OXSR1 TPR KCNJ6 STPG4 SZRD1 REL ATP5MC3 PAK3 CFAP54 TMEM218 ITGA1 NAV2 STX6 CMC2 C10orf53 CDH19 FAH PPARA C7 SIK3 ZNF280D SDC1 TMEM150C TEK REPS1 KIF2A VPS26A RBM5 FGD6 SCOC FLT3 ALDH2 SEC31B KIAA1549 KBTBD7 PDK1 TEX15 ARFGEF2 WASF2 NECAB1 TRDMT1 NAP1L1 PYGO2 TDRD10 GLIPR1 KCMF1 FCRL5 MGAT4C RAB15 STC1 FOXN3 DDAH2 ANKRD34B BRWD1 RGPD1 ZNF44 ZNF280B RASGEF1C PCDHA10 COBLL1 CORO2A JAG2 TP53TG5 SLF2 YJU2 CYP27C1 LSM14B ZNF891 OTUD5 VRTN SETD5 SMAD7 TMEM26 SMURF2 PAIP2B POU2F3 LMCD1 ZDHHC21 UBQLN3 TMEM50A PHF3 PHYH PPARGC1B SDC2 NIN HIPK1 AGO4 TBK1 ENTPD4 SPATA32 PTP4A2 ARX TMEM165 STAMBPL1 CCDC158 SNAPC5 SLC1A2 NEXMIF SMARCC1 CKAP2L TRIO WNK3 PTPN9 NUP160 ST18 XIRP1 FNBP1 CERKL SERBP1 WFDC1 FRYL SPATS2 EIF3E ZNF621 NRIP3 NRG4 CDH26 GPR156 SELENOP ZBTB37 NDUFA5 MCTP2 SLC50A1 MALSU1 MYH11 PIK3C2A CTTNBP2NL FCRLA ENY2 MTNR1B TIPRL SCN3A PAWR TTBK2 EVX2 RBPMS2 TWF1 FRMD3 TEAD1 ZNF148 POU6F2 YIPF4 CXXC5 CYP2C19 PEX5L CPSF2 P2RY11 DGKK CSNK1G1 SGCD IGF2BP1 FGF18 CFH ZIC5 GPCPD1 FMO5 SIX4 CTNNA3 CCDC148 SENP8 CRIM1 SEC23A GLCCI1 ESRRB HMBOX1 CEP128 RBMS3 TTYH2 NEDD4 FRZB HIPK2 ABCC1 GABPB2 CAPRIN2 ADAMDEC1 LGALS8 CWC25 CHST9 ONECUT3 EDNRB HECW1 DCP1A GPAM ATG2B GGACT GREB1L FGF10 AHR JPT2 PPIP5K2 XPO1 JADE1 ACOX1 TANGO2 RRP1B FEZ2 SBSPON RHBDD1 NUMBL DNMT3A GALM ZNF704 MAP3K5 SRGAP3 TMEM117 PTBP3 C5AR2 KCNA1 DYNLRB2 RBPJ CD2AP WDR36 MTX2 ABCA13 SCO1 LGALSL AGO2 FREM2 FGGY USP8 SYT16 ACTN4 GRM8 SMIM8 GFOD1 CCNY CLCN4 TTL PTAR1 SLC25A40 FAR1 CFAP69 GPR155 NEK5 COG6 ACTBL2 LEPROT SYBU PABPC1L2B CCNG1 RPAP2 SRGN BRCA2 RANBP2 MGA METAP2 C1orf162 P3H1 SYNPO2 CDK19 PPAT CDO1 JAKMIP2 PSMA2 KDM7A SLC39A10 STAP2 HAT1 OTULINL XAF1 TRAM1 CSN3 RIMKLA RASSF8 GULP1 BDNF RAPGEF2 SNX31 ZBTB21 ECM2 SLC16A10 LPGAT1 NSA2 PPP2R5C HORMAD1 KLF9 CCNC ZDHHC14 PCDH9 CDKL5 TM4SF1 MORC4 ALKBH5 CSNK1A1 STRA6 C1orf216 APOL4 TSC22D2 CSMD3 MOBP CNN3 TBL2 UBXN2A RAB30 CPNE8 ZNF829 JAK3 TACC1 COL1A1 KCNJ3 PKP4 NCOR2 RRBP1 ARHGAP5 PPM1B GPATCH2L CD46 APOL1 SUN1 GJA3 AAR2 FPGT-TNNI3K PHLPP2 ANO1 ZMYM2 SCN2A SAR1A MYO5A OSBPL11 RGP1 TBC1D8B SP3 POGZ ADRA2C CAMK4 OTX2 INHBB WDR12 MAML1 ZNF280C CAPZA1 PHF21A STXBP5 TIMM23 CNKSR3 ZNF546 SLC26A7 NR2E1 DOK6 EDRF1 DYNLL2 RALGAPA1 UQCC6 SERTAD3 ANKRD30B SMC4 CEP78 PCDH11X ELOVL6 CUX1 RBM46 BBX CDK6 TMEM200C DMAC1 MEX3A EREG PNPLA4 AKAP5 GABRB2 SNX10 CLIC5 AJUBA TOR1AIP2 FSD2 SHISAL1 TLR7 NUP62 OTUD7B ARL13B FAM199X PCNX1 DTNA TBCK FER PGR SLC16A7 C2CD2 ITPRIPL2 ARF6 UGCG ZFP69B NTRK3 NBN JAZF1 GPRC5B PKIB BBC3 ACVR1C ACTRT3 GABRG3 PURB TET1 TMEM181 PRDM6 PARP14 ACSL4 RNF111 CYP3A4 ITFG1 RGS21 ARID1A PHTF2 FERMT1 SNW1 ZNF793 IKZF3 ANK3 STRN3 PPP6R3 ABCD2 PPP6C LDAH FAM221B DNM1L ERBIN TNFRSF19 NANOS1 MLLT3 AFF4 DCX LATS1 RAB22A CACNA2D3 ACSM3 GPR88 DBNL PSMA4 EIF5B TNRC6A ARB2A USP9Y SH3BGRL2 ANKRD11 CPEB2 SDHC ARMCX2 KCNN3 THAP5 NFE2L2 RSL1D1 DIPK2A HACD4 CELF1 PMP22 ENAH MAFG EPB41L3 KCNK2 SLCO5A1 ZNF263 CCNJ GIT2 NFAT5 SMNDC1 ADSL SH3D19 UBXN10 AMMECR1 EIF4E3 PGM3 ZNF33A RYBP CCDC32 PDS5B AFF1 ZBTB40 CISD1 TMEM154 SLC22A11 MYPN CPD NUDT12 TRUB1 MRM2 SLC28A2 RGS6 CPNE4 SLITRK5 ARHGEF38 MDGA1 PSMF1 SNX24 ZNF430 SEPSECS DIAPH2 SLC24A5 PAPPA QKI NTNG1 CSNK1G2 TNIP3 PSMA1 RAPGEF6 SPHK1 SLC12A2 RTN4RL1 AUTS2 ARHGEF10 STX16 KCNQ3 BICD2 FARP1 DIO1 BMP8B TYW1 ROBO1 SIK2 FBXO27 IRX3 SGMS2 ZFHX3 CUZD1 GCSAM UBXN4 ZBTB14 SLC6A13 VIRMA NFKB1 PDSS2 H2AZ1 LIG1 PAX7 C4orf33 ZDHHC18 EPHB1 DDI2 RC3H2 KRT39 CHD6 CDV3 GTF2A1 C12orf42 COL8A1 FBXO33 RIPK2 FLT1 LRRTM3 KANK2 EFR3A SHTN1 AMIGO2 SHPRH NHSL2 PTPRJ PLEKHA8 ATP1B1 ZFP36L2 DGKD PHF20L1 ANKH GDAP2 CYP46A1 MINAR1 CBX2 PPP1R36 VGLL2 AADACL2 SIRPB2 MAP2K4 PIRT PTCD2 CDKL4 ZBED3 ATL2 SHISA9 CDADC1 EIF3J ATAD2B YBX3 LARP1B ZNF618 CRBN KCNMA1 ASH2L MED28 FBRSL1 HIVEP2 ACO1 SGIP1 DSC3 PARL LUZP2 CACNB1 MC2R POFUT3 MXD1 FRMD6 CLCN5 LPP CLMP TLK1 ZNF326 UBE2NL SCRN3 CTSH RNF115 ARHGEF2 SMIM13 BACE2 EEF2KMT POTEI PCDH15 ALOXE3 SORBS2 PKN2 NEMF ZNF480 RGPD3 KIFBP EMB HIF1AN ZBTB34 RNGTT VIP TAF3 SPRED1 SPRED2 IGF2R WTAP CTNNBIP1 TMCC1 COPS2 PICALM PRUNE1 RUNX1T1 IYD NLK SSR2 CCNT2 CIT RPE65 RUFY3 SLC24A2 RMDN3 POLD3 BPY2 ALAD CCDC50 HUNK TOX CALB1 STIM1 SOCS4 KIF4B XKR4 NAA15 JPH1 UBL3 ISYNA1 PRTG SPDYA DYNC2I1 ZC3H13 RGPD4 TET2 ANKRD34C NDUFS1 ACP6 MIXL1 CTNND1 DPH3 MPHOSPH9 FAM89A MYBL1 CDYL2 CNTN4 EFNB3 ARHGEF12 KLF5 ARID4B HNRNPR BICD1 ZNF217 APOL2 GPBP1 ZFR HLTF CPA4 LARS1 SCN5A FOXP4 DYRK2 PPP1CB CITED4 PAK5 MAN1A2 SHROOM4 ANKRD29 G2E3 FRMPD4 MAGT1 FGF14 SLCO2B1 UBXN7 SLC17A7 SLC8A1 TMCO5A THRB APLP2 NSMAF NUFIP2 TEX13C DISP1 GALNT7 THAP4 SLC46A3 MCPH1 ZNF133 COL12A1 PALM2AKAP2 DYNC2H1 PAQR9 RANBP9 LOC102723553 ARL13A TAF5L ATP8B4 FREM1 SOCS2 CPEB4 SUV39H2 EEF1AKMT4 CCSER2 YTHDF3 HAPLN1 ZNF26 BMF BMPR1A NUP58 GBP6 CDR2 MRTFB REST GPRIN3 PLD5 ARID1B RBM12B PTGR3 CNTN6 DNAI4 KIF4A CDK2 KLHL6 ARMCX3 ERF TIMM22 PTEN CREBL2 DNAL1 NALF1 NSD1 TRAPPC6B MOCOS LRCH1 SATB2 SLC30A1 ADRA2B BRCA1 FMO2 HYDIN GPR137C MYO9A MATCAP2 CCDC88A ZNF208 FUT8 SLC14A1 CLP1 UBE3D TMPRSS3 NEFL KALRN FIGN GMPS KMT2C PDE1C ALCAM NEK7 MOCS2 UGDH TRIM44 HOXA11 RNF6 DDX52 NR6A1 DST SMARCA5 LHX1 ITGB5 ADSS2 WDFY3 DDHD1 DNAJC10 OTUD3 MAK16 VIPAS39 ANKRD16 ATRX SLC35B3 RAB11FIP2 TMED5 FLRT2 PITPNM3 OSTF1 MOSMO COL4A1 SLC66A3 LHCGR CEP55 TRMT13 HLCS GNE SMIM14 PGBD5 PRKG2 PLIN1 NOL8 ZEB1 CPXCR1 LANCL3 CTCF IKZF4 BOLL TTLL7 AGBL3 FAM204A TMEM178B IL17RA GATC ABHD18 IRAK3 SNCAIP ATF7IP2 ARL4C LRFN5 REV3L YPEL2 FSAF1 APC DEFB4A ZFHX2 PTPDC1 PPP4R2 AKIRIN1 USP13 OSTN GCC2 KRR1 CSE1L UHMK1 PUS7L RILPL1 SNX16 DHX40 GORASP2 UTRN FXR1 NRBF2 ATPAF1 SNRK ARPC5 PHACTR1 UBLCP1 SDK2 LDLRAP1 EPGN SHOX2 FNTA IGFBP3 EYA3 ZNF470 CACNA1E TPMT SLC30A8 SYT12 USH2A ONECUT2 HAL DIO2 GRIA4 MARCKS CLINT1 CTTNBP2 NAA35 DEFB4B CSNK1A1L EIF4E TMOD1 GTF2H1 AQR DMTF1 FOXO1 IRS2 ZDHHC5 SCRIB KIAA1328 FMN1 CCDC39 CWF19L2 RORB UBE2S XG SLC4A4 SCML2 PAK2 USP37 SLC30A4 ATP8B2 PLXDC2 AFG2A AZI2 COG2 KLHL42 ZBTB39 FAM193B SAXO6 PGAP4 PPP1R27 DCC TMEM212 IQCB1 OGDHL DDX5 ANKRD13A DEPDC1 S1PR3 PANK3 CCNL2 GFRA2 DUSP7 PAIP1 GAGE1 CCNL1 IGSF10 WASHC2C CNNM2 EMP1 SEMA3D ZDHHC20 ZNF200 ECI1 KNL1 SPATA6L MAP7D2 AHCTF1 KCTD6 DLK1 H2BC9 N4BP2 RORA ASZ1 ZNF354A MBNL1 PSMD11 C2orf15 BMAL2 SPANXN5 PCCB ZNF462 PLA2R1 ABI2 PIGC ADAMTS2 PWWP3B SRSF6 RAD23B MAP6 SEMA6D AUH CHD9 GTF2A2 SCRN1 ALPK3 ARHGAP35 SLC35F3 PPP2R2D SLC35B4 FANCC AAK1 GNPNAT1 SPAG1 ABHD1 MAGI2 CLNK UBE2D1 ANKRD13C NFE2L3 BRD10 RETREG1 FAM107B NEUROG2 KATNBL1 TIGD1 CDH6 GMFB BACE1 SYT9 NRAS SLC26A2 HACD3 XIRP2 EFCAB14 NOP9 FAM124A MIER3 ZFP14 MTREX KDM3A EGFLAM STMP1 LIN28B SLC36A3 ARAP3 PURA SATL1 C14orf39 PLEKHA2 SETD2 SERPINB4 KIF23 STAC GDNF DBT SCD5 TNPO1 EPM2AIP1 CRYBG1 AVIL LRRC1 KCNH5 POLK TFDP2 CHMP5 FGD4 GSG1L RICTOR AFF3 ARHGAP32 JAK1 MAP1B CREG2 IKZF1 HNF4G FGF12
Column: media-9.xlsx-GENE_all-Unnamed_113
Caption: the total 64 miRNAs identified, 50 had targets commonly predicted by all three software (**Supplementary Table 7**)

Genes (443): ABCC1 HDGFL3 HACD3 SLC16A7 ANKRD27 PCSK2 RANBP17 ADGRA1 RBMS3 ATL2 ANTXR2 UBE3C PRPH BTBD7 UNC79 FYCO1 ARHGEF10 SMARCC1 KCNB1 NOTCH2 ERF JAKMIP2 ITM2C NSD1 CCDC93 SLC30A7 USP9Y NRAS GDE1 MAGI2 PPARGC1B ARFGEF2 ACSL1 SLC35F1 ZMIZ1 CDK19 MYLK EFCAB14 PSMA1 SLC2A12 TESK2 ADIPOR2 NEK7 PRKG2 ZNF85 CABP1 BMF FBXW2 SOCS7 FGF12 EMC4 MFAP3L KRT4 NR2F6 PTPN9 RAB27A INHBB ARHGEF12 CXXC5 BDNF CPSF6 ATAD2B LDAH SCN8A ZNHIT6 GDNF RGPD8 ZBTB39 ARK2N POLM ZNF480 G3BP2 ARAP3 AZI2 CLP1 CCAR2 CPT1A PRPS2 PANK3 POLR3E RHOQ LRRC1 RNF4 ODF2L CSNK2A2 ARHGAP19 PROKR2 RAB15 DOCK9 RMND5A CREBRF MAX ARID1B TMCC1 MIER3 SSU72 HLA-DQA1 SMURF2 NAP1L1 SRSF10 PYGO2 TEAD1 USP9X DDHD2 SLC9B2 MBNL1 LRIG3 RHOBTB1 PSMD11 UHMK1 PPP1CB CTNND1 IRX3 NRBF2 ZPBP2 CHAMP1 GORASP2 POU2F2 HIBADH KIF13A PARP16 CDV3 AGPAT3 PIGT FRZB CBFA2T2 UGCG DYNC1LI2 ARPP21 ADGRE2 FREM2 TMED7-TICAM2 CNTN3 LURAP1L SERPINB3 DEPDC1 EPGN SYT12 RNF6 ATP10D POU2F1 CCNY NR2E1 LDLR RBPMS2 SLC12A5 LATS1 ACVR1B TCF12 KLF8 BICD2 MAP7 SLC35F3 CBLN2 JADE1 SCML2 TRAT1 IKZF1 NRK SACS CPEB1 SPHK1 DUSP10 GRIA4 TICAM2 KALRN VIP CHST15 NCOR2 CRBN CDK6 RANBP9 CACNA2D3 CDKL2 BCL9 RAP2C HIPK2 BACE2 WNK1 HSD17B11 PIGC PLXDC2 P4HA2 C2CD2 CARD16 ATP8B2 DOK6 RALBP1 SLC6A13 SELP HPS4 LRRN3 ANKH RORA ANKRD13C MTUS1 MEF2C PMP22 PGRMC2 CSGALNACT1 KLHL42 BCLAF1 KCNQ3 CRIM1 TUBD1 FRYL ARHGAP32 SLC30A4 KDM4A IL1RAP ZNF544 ATP2B2 SLC12A2 CDYL2 ACTN4 CEP78 TSC22D2 SH2B3 FRMD6 TP53INP2 ZBTB20 ONECUT2 IRS2 JPH1 PURA LDLRAP1 PLEKHA8 CA1 MINDY2 DUSP1 DNAJC6 BRAF UBQLN3 PIK3C2A HUNK ZSCAN4 CREBZF SOCS2 PDS5B WLS NFE2L3 TRABD2A RAD23B FBN1 GIMAP2 ZRANB1 ABI1 ZDHHC20 TRIM71 CD2AP STIM1 TNFRSF19 ADAMTS5 LSM14B MTMR10 LDLRAD4 ZMYM5 GNPNAT1 ZFHX2 GTF2H1 CEP55 PURB ODR4 CDH26 PABPC4L LTO1 FAT1 TENT5C PWWP3B BMP2K LIN28B RGS21 WDFY3 PLEKHA2 GLCCI1 JAG2 TRIT1 GDI2 FGF14 MTMR4 PIAS2 LYVE1 LHFPL3 SERPINB4 RICTOR DTNA DYNLL2 RGS22 NEDD9 LRRTM3 XIRP2 FBRSL1 RYBP DESI1 GADD45A PIGL RAC1 KCNV1 BPNT2 PRUNE1 THRB INO80 CALHM3 ENOX2 NLK SNX7 FOXP4 IFIT2 ARHGAP5 STMP1 FHIP2A HIPK1 PRTG STARD4 CIPC PCSK1 ZNF280D DIO2 HK2 CDCA2 MIXL1 ALPK3 ZBTB21 SPTLC2 MRTFB MXD1 MCF2 NRIP3 RGPD5 HOXA11 CLCN4 AFF4 PDSS2 KMT2C COG6 NCAPG EDEM3 SLC50A1 HYDIN BMPR1B ANO1 ZSCAN2 ZFP82 FSD1L ZBTB34 CLIC5 DCLK1 STX16 ENTPD4 IGSF23 SORL1 GABRB2 SH3D19 LYSMD2 SPRED2 MTX2 TFDP2 NFKB1 YPEL2 ARID1A ZSWIM6 SCRN3 PLA2R1 SLITRK5 FLRT3 HIC2 TAPBP KIF11 LMNTD2 TRUB1 ZNF148 MAPK9 SLC39A10 SELENOP NFATC1 TOR1AIP2 FNIP1 NSMAF SLC35B4 CERS2 SEMA3D PRKG1 MAGT1 SLC25A24 MOBP CDK13 YPEL1 LPGAT1 INSIG1 FMNL2 FGF18 PHF21A GMEB2 NAA15 LRP8 RASSF8 ARPC5 USP31 CNOT6L DGCR8 NRG4 TRAM1 HLCS GOT2 TDRD10 GATC TTC7B CORO2A GCC2 SEMA6D ARF6 FOXP1 CLVS1 FAM107B CCNT2 CDH8 ALCAM CCDC39 LRCH1 SLC25A25 ANKRD34B AUTS2 NEGR1 AMMECR1 ENTPD7 TCEAL9 NFAT5 TMEM68 IGF2BP2 SATB2 SDC1 KCTD6 NEDD4 PUS10 PSMF1 RIMKLA MLLT3 SNRK CAPZA1 FGD4 LIMK1 CLINT1 SLC36A3
Column: media-9.xlsx-GENE_all-Unnamed_114
Caption: the total 64 miRNAs identified, 50 had targets commonly predicted by all three software (**Supplementary Table 7**)

Genes (96): FAM167A PDE7A TFRC ACVR1B PSMD12 APBA1 GNL1 RSAD1 HSD3B7 CSNK1A1 NIT2 EEF1AKMT2 PDP2 HEXA SAPCD2 CHD1 CSNK1G1 CC2D2A ZEB2 ANTXR1 OR5A2 OR7D4 WTAP CRNKL1 CTSV SLC46A1 CBR1 PFKP SPG11 QKI ZBTB49 ZBTB20 LCK RNF207 FAHD1 TSPAN14 DEPTOR CDH6 KIDINS220 PRLR HCFC2 SNCA MORF4L1 ATP1B3 OR7C1 RBM24 CIDEA UPB1 ADA2 SLC71A2 ST6GAL2 GATA5 NEDD9 PSD4 NFATC3 ATP6V0C GRIN2A MLYCD CCNL2 CCDC13 WBP1L STXBP6 MICAL3 CLDN1 OR5H15 THSD7B INAFM2 LYRM4 IL3RA BTG1 PREPL SLC38A1 TMEM72 TRIML2 USP6 ZC3H12B ZFAND3 NFATC2IP ISCA1 SCO1 AEBP1 LRP8 SEL1L2 PRMT5 PTPN21 ATP7B ARHGAP21 SMYD2 INTU SV2B EPB41L3 DEK CRTC3 C11orf87 RPL7L1 MBTD1
Column: media-9.xlsx-GENE_all-Ov_miRNA_EV_39
Caption: the total 64 miRNAs identified, 50 had targets commonly predicted by all three software (**Supplementary Table 7**)

Genes (40): DENND6A GALR2 SMIM12 PROK1 DHX58 VAMP7 ELFN2 ATG7 IFT122 TTC13 STXBP2 EXOC3 RHOT1 SP9 BARD1 DIMT1 MLYCD SCARA3 POU2F1 BAZ2B CORO2B FGFRL1 RBM14 NR1D2 PPP1CB TET2 CCL18 SLC4A4 CHRM3 EFNA3 DNLZ CRNKL1 ISCU ZNF462 TM4SF18 MORF4L1 SLC71A2 TMEM232 SLC24A2 IGF2
Column: media-9.xlsx-GENE_all-Unnamed_116
Caption: the total 64 miRNAs identified, 50 had targets commonly predicted by all three software (**Supplementary Table 7**)

Genes (20): FGF13 TCHH BARD1 SLC4A4 TRIB2 COG6 ACVR1B PROK1 SCARA3 ARHGEF17 IGF2 WLS TTC13 FGFRL1 NCOR1 TMEM108 DHX58 PPP1CB NR3C1 GGNBP2
Column: media-9.xlsx-GENE_all-Unnamed_117
Caption: the total 64 miRNAs identified, 50 had targets commonly predicted by all three software (**Supplementary Table 7**)

Genes (52): SPCS2 MALT1 MPC2 BYSL GRPEL2 MYO16 SHMT1 KCNS2 PDE4A PMS1 SLC71A2 MED7 ESCO1 SNED1 ZBTB20 SEC22C CD47 DNAJC27 CD99L2 TBL1XR1 HNRNPUL2 INSYN2B SAXO1 BTN2A1 FNTA ELP4 CCNE2 NCBP2 AP3S2 GAS1 CLEC1B EPC2 TEP1 ZXDB FBXO3 KLHL8 PDLIM2 TBL1X ADIPOR2 PTCD2 ERCC5 SPRTN YTHDF3 UVRAG MAB21L3 HACL1 LRATD2 GOSR1 RGPD1 SLITRK4 TMOD2 MIER2
Column: media-9.xlsx-GENE_all-Ov_miRNA_EV_40
Caption: the total 64 miRNAs identified, 50 had targets commonly predicted by all three software (**Supplementary Table 7**)

Genes (337): ID4 PHACTR1 ANKRD40 TXNL1 RLIM PTPN22 HNRNPR FOXG1 HELB SMARCA5 SH3D19 XG SATB2 EEF1AKMT2 CNTN5 ZMYM4 DTWD1 BCORL1 CLEC1B SERPINA10 CELF2 PTPN2 RGS7BP ZNF551 RELN PRDX6 NEXMIF MRRF HERC1 IFT57 SLC36A4 ESM1 SSBP2 PCDH9 NUBPL MGAT4C VIP PAFAH1B1 RC3H1 MBNL3 MKKS DCC GLCE NAV3 PROCR KBTBD11 HHIP RCBTB1 RNF150 SACM1L LDB2 TAPT1 NR2F2 SATB1 KHDRBS1 LRRTM2 DGKE TRIM64 PTEN CACUL1 ACVR2A PTCHD4 KMT2C TRHDE SLAIN2 KRR1 PCNX4 MGAT4D BARHL2 CFAP299 NOTCH2 RIF1 PRELID3B GRIA2 PCDHA10 ACADL KL KALRN UHMK1 GSE1 ARFGEF1 FEM1C EIF4A2 CLDN16 LRRIQ3 TMPRSS11F PPP3R1 CMC2 MFSD6 DHDDS CHST9 SLITRK1 MON1B NUDCD2 DIS3 RBM46 CERS6 SLC5A7 U2SURP PMS1 STAM2 PTAR1 MSH5 RAB1A YTHDF3 GRIN2B IKZF2 TMEM65 CCNH ZFP36L2 PIK3AP1 SMAD5 XPO4 FAM199X LHX9 ESR1 ELOA OTUD4 PLEKHA8 RCHY1 KEAP1 FAAH2 FBXO32 ARID4A SLC25A16 SH3BGRL2 ASAP1 SLC35E3 CPEB2 TRIM33 ZNF207 AASDH DNAJC10 OSTM1 ZNF532 SLFN5 TRAPPC10 NOTCH2NLC CBX5 SHTN1 ACOX1 ZNF26 HS3ST5 ESCO1 ALG10B NUP58 ZNF519 TRIM64B CLVS2 RBL2 PYGO1 SRGAP1 DCAF6 NAA30 PHF6 C1GALT1 NLGN1 ST3GAL6 CLCN5 PDIK1L RABGEF1 RAB39B SGPP1 EIF3F MBLAC2 UBR3 LRRC58 EXOC5 RAP1B CPSF2 UNC5B ETNK1 APPBP2 HAUS2 LRRC27 UBE2V2 RPGRIP1L DCUN1D1 ROBO1 SGMS2 F8 FCGR3B AEBP2 TERF2 SOS2 CDCA7 XIAP LRRTM4 ULBP1 RNF217 CADM2 ZNF451 TRIM23 MTAP BACH1 CCNG2 SLMAP NUFIP2 WASHC4 CDK13 CREBRF OSBPL11 ACTR3C MAN1A2 SMARCC1 RTN3 FBXO3 MPC2 KLF12 BCAP29 TSC22D2 ACTR3 ABI2 PEG10 TSGA10 PEG3 H2AZ1 HACD2 MAB21L3 PURA RAB3IP ST8SIA3 MOCS3 BTN3A3 SEL1L FTO ERBB4 KLHL14 SMAD2 CACNB4 TLCD4 TARDBP TRIM13 SRSF7 NAP1L1 PARM1 DGKI IPMK GSPT2 MORC1 ZBTB10 BET1 CRK ABCA5 PPP1CB HSBP1 UBXN2B TTBK2 CDH2 EPHA7 PGM2L1 MARCHF7 MIER1 MYO5A GNPDA1 CSRNP3 NABP1 NRG1 LIMS3 SDK1 WDR19 SLITRK5 KCND2 SLC5A3 ING1 EDEM3 PTGS2 DLG2 ADAMTS4 FOXK2 RAB8B CHD6 FLRT2 STX7 DDX23 SLC7A11 PIWIL4 CDYL2 CNIH1 KBTBD7 XKR4 PCSK6 MOXD1 BCAR3 DIPK2A PCDH12 GNAI3 NR4A2 GABRA2 SOCS7 RSF1 ITGB8 ZSCAN22 NMT2 XPR1 TCF4 RFX3 RFXAP GULP1 BUB3 MAPRE2 RSRP1 ZNF124 AHCTF1 RRAS2 NKIRAS1 KLHL5 DGKH MECP2 REST GSPT1 G3BP2 KLHL15 ANP32E COBL LNPK CBLL1 ZCCHC3 UBE2W PARP8 PTBP2 LANCL2 NRXN1 APOLD1 FCGR3A IGF2R HMGB1 DTL KDM7A SPTLC2 DLAT TENT4B HMG20A USP44 BRWD3 CHAMP1 PRDM6
Column: media-9.xlsx-GENE_all-Unnamed_119
Caption: the total 64 miRNAs identified, 50 had targets commonly predicted by all three software (**Supplementary Table 7**)

Genes (85): CFAP57 ENTR1 MARK1 ZFP36L2 OSTM1 PRR16 MID1 ZNF749 WDR43 ADAMTS1 NUDCD2 COMMD2 MAPRE2 NEGR1 ZSWIM6 ASCC3 TRIM23 ADGRD1 N4BP2L2 PRELID3B HERC1 AGPS XPR1 CISD1 CHST9 ST3GAL6 NFE2L2 C2orf78 SLC5A7 HAUS2 STAM2 CIBAR1 GPATCH4 CATSPERT MYRIP SLC30A5 CYP26B1 WDFY3 MAP3K20 DIPK2A TNFAIP8 TPTE ZNF879 LRRTM2 CCDC146 ZNF233 KBTBD11 PDZRN3 PTPN21 SGPP1 IGF2R THAP2 PEG3 SLITRK1 GPR137B ZNF236 EDNRB TENT4B PHF6 MAPK9 KL CERS6 EEF1AKMT2 CNTN5 RFXAP SLC25A40 VIP CPLANE1 ADI1 TRIM6 NAT9 PIGM RC3H1 COBL HNMT HLF RABGEF1 RRAS2 ROBO1 CLCN5 PDS5A RABEP1 YOD1 PEG10 AKAP7
Column: media-9.xlsx-GENE_all-Unnamed_120
Caption: the total 64 miRNAs identified, 50 had targets commonly predicted by all three software (**Supplementary Table 7**)

Genes (238): ZNF283 TRAM2 MYOM3 MTHFD1 IKZF5 PKNOX1 FUT4 DPYSL2 CHD5 EFHD1 TNFAIP3 SPMIP4 TMEM53 DOCK10 WASHC2A KIAA1549L OVOL1 NSUN7 TRPC7 C10orf67 EZR OTOP3 NAA50 GNAO1 KAT6A SH3PXD2A ERBB3 CPLX3 CPAMD8 SSC4D KCNAB2 PCDH15 DTWD2 UBXN2B HTR3B PLLP CHML TIMM44 CYYR1 METAP1 MITF ITGB1BP1 TMBIM4 PCDH1 TK2 C20orf203 GEN1 SUB1 ZNF609 MCM5 IMPA2 HS1BP3 KBTBD12 TBX15 ST6GALNAC2 SMIM12 ADAM18 CYP1B1 KCNJ6 EPG5 BCL2L2 CHMP4A ZNF341 PAK4 SNN RASAL1 GAS2L2 CEP128 GPR176 NEMF ZNF385D CHST12 FBXL4 RYR3 INAVA IRF6 NLGN2 TBC1D20 PCLO EDC3 SNX13 LRRC46 TOP3A FAF2 BTBD3 HS3ST4 MUC20 TF PTPN9 CHRNA2 POU2F2 IL17D SELL ARRDC5 STMN4 IKZF1 PHEX FRMD1 TRIM46 PHF20L1 ALDH1L2 CAMTA1 ITPR2 SCN1A YEATS2 HP1BP3 PLEKHH2 DDX46 AKR1D1 ABCG8 SELENOI ZNF148 ASCC3 PCSK1 MLXIP MMS19 CREBRF FAM193B TEAD4 SERPINA11 ZFC3H1 DIP2A KMT2C DYRK3 BAZ1B TLCD4-RWDD3 TNFAIP1 ATAT1 IDS TRIM56 RBM48 BEST3 PTPN4 COL24A1 FGR STAG1 TACR3 TBCD DAO ZNF8 IYD OR51A4 PARD3B TPGS2 SLITRK4 USHBP1 OR10AG1 DEPTOR LPP C19orf53 SYCN HPCAL1 SERPING1 DNAH1 ZZEF1 TMEM178B TMEM121B ADAM23 VTCN1 TRPA1 ACSF3 CERS3 GVQW3 ZNF674 CEP250 RPS6 KCNN3 WDFY2 ADARB2 CD1D TRIM24 PHF14 SLC26A9 PUM1 PPP1R1A OGFOD1 ACVRL1 SAMD12 ARHGAP12 SCO1 ZHX3 DDA1 BBS5 CELF1 ZNF224 RBM14 JMJD1C SLC26A1 GART INSIG2 GGA2 NSD2 ERBB2 MTA3 TRPM7 CHRNA7 CACNB4 ATXN3 FAM13C CDK5R2 PPP1R12B DZIP1 PRKD1 PIGH RNF24 SRF PMEPA1 ACOX2 JPT1 TNFSF15 CBX6 MYOCD KIAA1217 LRRC58 TTC28 SPEF2 NDE1 PSG6 CNTNAP2 MGAT4D MRPL42 QTMAN COPG2 SMO FOXP1 CFAP92 TMEM221 BMP1 PIEZO2 AGPAT4 ZNF483 GOLGB1 ZCCHC4 GRID1 TSPYL1 SLC12A6 DENND1A MEAK7
Column: media-9.xlsx-GENE_all-Ov_miRNA_EV_41
Caption: the total 64 miRNAs identified, 50 had targets commonly predicted by all three software (**Supplementary Table 7**)

Genes (975): TNIK PLOD2 FBXW11 DDC SLC44A1 CYYR1 RALGPS1 NCALD COPG2 FOXO4 DENND2C DZIP1 ANKIB1 TBR1 TIMP4 INA UCK2 SPIN1 N4BP2 RDH11 CALD1 AJAP1 GAP43 CEP170 DAPK1 FGF14 SNX30 NEXMIF RHOC PSMD3 NIPBL OXSR1 GOLGA8B LPP ARHGAP45 CDK11B TCF7L2 CELF2 TRIM9 SNX7 BRWD1 ST18 MITF FRMPD4 MTOR TMPRSS2 MROH2A ABTB3 GNAI3 GXYLT1 MSN ASCC3 EIF4G1 SKIC2 IMPACT PLEKHM1 KCNH5 GPR135 HSPA2 AP2A1 SLC61A1 CHP1 VLDLR RAPGEF5 IGF2BP3 ALB POLG ASIC1 ROCK1 ERV3-1 PPP1R12C ESYT1 MIER3 NSMCE3 TKT LRRC7 MTHFD1L MISP SACK1F CHST10 CLVS2 RBM7 CCDC50 POR PHF21A RITA1 SAR1B BRD10 LIMS3 BASP1 MTSS1 ARHGAP6 SPEF2 KCNC2 NIPA1 YES1 PODXL WDR48 ZNF175 DDX3X SUPT20H RCAN1 ZNF763 REV1 PRUNE2 ETV3 CACNB1 LAS1L SLC4A4 SPRING1 LRIG2 SHROOM4 SLC25A24 NLGN2 DNAH2 LRRC55 PABPC4 GPHN DGKK SESN3 DGKG NAV2 SGMS2 SLC12A5 CELF1 HBEGF TMPRSS15 HLA-F ANKRD52 AMER2 PPP1R9B EDAR LIMS1 ANO5 MACO1 SPRY3 SCYL3 SYNE2 IGSF11 SLC6A9 LOXL4 NEK7 PRKCE ARL4D NCAPD2 ERG CLCN5 C6orf89 ERLIN1 IRS1 PNPLA1 AP4E1 LNPEP ZNF496 EXT1 ATXN7 ARID5B SIN3B CIMIP6 FN1 CABP1 MFHAS1 GPATCH8 CRYGS TMEM52B PPP3R1 TRIM71 SLC24A4 ADAT1 HBP1 SERPING1 GOLGA6L4 CACNB4 C2orf72 NUS1 BRINP2 ADGRA2 ZNF667 CAMK2D EPB41L3 EPHA3 PAK1 ABHD13 ZNF618 DEPTOR CTTN ADAM23 GLYATL2 TMEM167B KLK15 TIMM44 MORF4L2 CDHR3 SERPINA11 SAP30L RNF183 FMNL3 PHF20L1 LRRC37B FAM111B MET TMEM106A FYCO1 CABLES1 NBN TADA2A RGS17 CEP170B RALB PRIMA1 FEV GAD2 C5orf22 CACNA2D1 CLEC12B PROK2 NFAT5 GNPDA2 DEPDC1 SOX6 ING4 GRK6 DDAH1 CNNM3 RNF41 NAA30 SLC35A5 MAS1 PAQR8 STAT6 KDM6A KLHL31 PTCH1 MAPK1IP1L GPRC5A CD28 GPRC5B ACP3 SERINC5 SPEN VAMP3 SH3PXD2B PIEZO2 LRCH2 MAP2K3 CELSR1 ZNF704 SS18 CRAT PLA2G10 STMN2 GRM5 LOC102724428 CFB EOMES ABI2 NUP50 CHST1 ATG7 PHIP TMEM163 GINM1 ZW10 PTDSS1 FOXO1 NLGN3 DCUN1D3 CCDC92 CREB1 ZCCHC3 YY1AP1 REPS2 WASF2 BNC2 SPSB1 ZBTB41 MTF1 DNAJB8 CERS3 HDAC7 EPS8 NYNRIN GOLGA8N CBX5 FAF2 FEM1C KCNT1 GPRC5C AK3 SCN9A DNAH7 CTSB RAB8B PKD1L2 RPAP2 PCDH8 SLC37A2 KIF5B STK17A PGR FAM53C BMAL2 MT1E NEUROD4 STRBP CACNB2 OGT WDR82 DEUP1 SATB2 CERS5 B3GALT2 SCARB1 LMCD1 FLNA RPS6KA6 EEF1E1 HS3ST4 PIK3C2A TMEM178B PRKCA EPB41L4B ALG14 KMT2C SLC18A3 KCNH1 LAMC1 SPPL2A PDE7A VWA5B1 STOX2 USP34 LIMD1 FAM204A TRPA1 PHACTR4 SLC1A2 MT2A RGPD1 KLHDC9 YIPF4 AVIL ZIC3 ATF7IP NSFL1C AGPAT4 MBD1 SLC16A13 NAV3 MYLK FEM1B CAMK1 MTR CCT3 CFAP52 RPS6KA4 PSG5 HPCAL1 SLC12A6 EDEM1 AHR MT1G TMEM248 GGA2 UNC5D MT1H INKA2 CEP128 LDB3 SHOX2 SLC35B1 ALDH6A1 BRCA1 ZIC2 MAP2K1 SAMD12 KLHL7 RGS2 ACVR2B OGDH WWP1 RAB27B GABPB2 TRIM56 TTYH3 SSX4 ALS2 CCNA1 TMEM115 ACVR2A ZFAND5 TLCD4-RWDD3 CEP250 CORO1B SEZ6L ERCC6L2 GRID2 RGS8 GALNT2 HMCN1 MDH1 AGO4 CPSF7 MPHOSPH9 ULBP1 IPO9 OXGR1 PRPF3 LEPR UNC13B CPEB1 VAMP8 ZCCHC4 SLC22A5 GRIK3 TM9SF4 DCAF11 GLYR1 KBTBD12 TBX15 ATAT1 MRPL48 CPSF2 HTRA4 SLC46A1 FIGNL1 GRM1 TRIB3 TNRC6A PLXND1 RAB3C ANLN ELMO2 SLC35F4 LDB2 AGO3 ALK OPALIN ABCA2 COQ8A BICD2 DAB1 PKD2L1 CD2AP FOXO3 SLC16A9 LMBRD1 KMT2A CASP2 ZHX2 PCDH15 XKR4 PCDH9 POU3F2 LRRIQ3 TMEM170B SLC30A1 GRID1 TSHZ2 NOS1 NABP1 INPP5D UNC13C CTNND1 ZBTB8B ONECUT2 INTS9 CYP46A1 SPATS2L DLGAP2 TSC22D3 CUL9 HDGFL3 SLC39A1 CRNKL1 ASAP3 RFWD3 SCO1 ITPR2 LOC128125822 RBPMS ARFGEF3 ZFC3H1 ZNF585B FAM13C FLYWCH1 TMEM237 ZNF322 SRD5A1 SPAST DSG2 TRPM3 POU2F1 GALR1 CELSR2 COPS7A HOXA9 THAP2 SLC25A42 ERC2 DNAAF9 DLEU7 ZDHHC22 ZBTB16 AP2B1 INSIG2 SDC2 KIF18B MCF2L2 FRS2 TRIM7 RBM39 CDC42BPG EFEMP1 ACTR2 NTRK3 EIF4EBP2 RASD1 CCDC88A ERBB2 CDK6 TMEM154 FLRT2 FOXN3 MED1 IYD VWA3B NLN GOLGA6L10 GLE1 MTMR10 RIC3 TOP2A RRP1B RNF40 KCNJ5 OTUD6B FAT3 MAB21L2 FLII MOB1B SLC35A1 BTBD3 ZNF341 C10orf67 MS4A15 RAB7A MAMLD1 DNAH14 NIT1 CREBRF GLB1L SF1 NFASC GOLGA8A PRDM16 ZNF440 KRR1 CSRNP1 ZDHHC17 NHSL2 RSF1 RNF169 RNF217 QKI EPM2AIP1 PPP2R3A SYT16 TMX1 GNA13 DIXDC1 AP5M1 EIF3J WDR72 MGAT4A HNRNPLL QTMAN TMED3 NCKAP1 ASH1L FHL1 ATP7A CREB3L1 RWDD4 MRO RIOX1 ATG2B SPMIP4 CASK SLC25A1 SSX2 HTR2B IL17B ATRX ARRDC3 B4GALNT1 TECTB PON3 GRM7 GPC3 CDC42BPB MAP3K3 ETS2 OVOL1 SLC39A10 MRAS SALL4 ITGA1 PET117 EVI5L COL25A1 PLCB4 SPATA13 RBAK FOXK2 PPP1R21 MS4A14 SNX16 MT1X PIK3C3 TRIM40 PPM1L RNF152 ANTXR2 TRIM52 HHIP POU2F2 PLPBP KLHL8 SAE1 RAB3GAP2 ZNF397 TPH1 ADCY6 KLHDC2 MRTFB TMEM198 JPT1 TSGA10 PSMC3 BMP8B PHF21B CADM2 BLOC1S5 PLCL1 CREB3L2 ZNF449 PRTG MAP4K4 TACC1 NOVA2 KDM5A CACNA2D2 FLOT2 NAA40 ZNF317 FADS1 STARD13 TBX1 RYK GRIN2B SORT1 NDST1 PRKAR1A KCTD16 ACADVL AQP2 KIDINS220 SKIL LCA5 TNS3 DDHD1 CALCRL KRAS FRMD5 MTCL2 HAS2 CETN3 CSRNP3 PRDM10 FOXR2 RAPGEF4 BUD23 CSF1 NEDD9 IDS MMAB SLF2 LMTK3 VAT1 PLCE1 PPP1R2 FAM171A1 DGCR2 PALLD SH3BP5 PAXIP1 SELENOI HNF1A RFX7 STARD7 RAB27A CNTNAP2 MCMBP FGF13 GPANK1 CADM1 AKAP1 FAM81A ARF4 PHACTR1 PTPN9 TP53BP1 GNB1L PLEKHA3 CDK3 IGSF6 FYN GJA5 GIN1 PTH RPS6KA5 ZNF766 GHR SSX2B PURA NEMF FBXL4 PPP4R3A ATP2B4 MECOM TBX5 TCF4 BRWD3 PLPPR4 ATP6V1H INTS4 PTAR1 SH3GLB1 BCL2 NUDT3 SLC7A2 MTMR12 ACTRT3 RPS6KB2 ZC3H12C COA4 PAK3 ZNF439 SLC10A3 SAMD3 ADK KCNN3 RHOBTB1 GFRA1 SLCO1C1 UROS TSPAN18 KY RAB9B HBS1L RIMKLA MORF4L1 KHDC4 TSPEAR KLHL32 TMBIM6 CHIC1 EBF3 ABAT PCDH11Y TUBA1C PCDH11X HEATR9 KLRG2 CNOT6L RIMS4 C18orf54 ZNF675 LRRC4 KLHL34 PTPN23 TTC14 CLTC ITPR1 CNKSR3 PGAP1 RBM12B BOD1L2 ECT2L TM6SF1 MBLAC2 GPATCH2L ASPN SEPTIN11 NOVA1 ZFP36L1 NANOS1 WIPI2 CYRIB PHB1 ARPC5L ZNF585A ALG13 ARHGEF12 BHLHE22 PRRT3 CTDSP1 ATM NAGPA RASSF8 TNFSF15 ATG16L1 SLAIN2 GATAD1 CEMIP2 SLC26A9 PCGF5 ZEB1 PPP1R12B ATXN1 MGAT4D TFAP2A ADAM18 RGS5 CERS2 CEP135 BACE2 STX17 GOLGA8F CPEB4 PPP1R13B ARHGAP12 DOCK10 CNNM2 BATF2 ATXN7L2 CNOT2 MGAT4C NTN4 PDGFRA FZD3 TEAD4 USP45 RAB35 ANKS3 OSBPL10 MAP4K2 AMOTL2 PHF14 DOCK1 ZNF385D SH3KBP1 GPR12 TP53INP1 ADGRB3 RASSF1 APC KIAA0930 MYO16 GJC1 IBTK TSKU PFKM HOOK3 EXTL2 TENM1 CD47 LIMS4 UBE2G1 MYOCD LRRC3 MYO15B OR51E2 DOCK9 GCNT1 IRF6 ABCA1 SSC4D CAMSAP2 CYP2E1 LCP1 SLIT3 PSKH1 SC5D IRAK3 SFRP4 TRPS1 IQCE DAAM1 USF3 LUZP1 FOXP1 TUBA1B RGPD2 GRIA1 GPR137 SSX4B KPNB1 TRIM46 BRPF3 VSIG10 SLC25A25 PSG9 GPM6A CDH20 CHMP4A RIMS3 MTRR MRPL42 MLEC ATPAF1 SSX3 PTGER3 SEC62 DPY19L3 SMAD2 NPAS3 JAKMIP2 PROX2 PIRT KIAA0513 ATP13A4 SLC38A4 MEAK7 TRPC7 RARG PLD3 INPP5A AP3B2 TRIM13 EIF5AL1 PAX5 TNFAIP8 FLT1 HSPH1 OGFRL1 F13A1 MIGA1 SLC1A1 ZHX1 MTDH MYO3A PTCHD1 DGKH UBFD1 PLEKHH2 PPM1F CBFA2T3 ABCD1 LDLRAD4 HOXA5 DCX PGGT1B ALDH1A2 PIK3R1 FILIP1 KSR2 ADGRL3 SH3BGRL MBNL1 GOLGB1 VAT1L HCN3 CNN3 UBE2N CAMK2N1 ITGB1BP1 MMS19 STK35 L3MBTL1 MYO5C KCNJ6 PPFIA2 TMEM169
Column: media-9.xlsx-GENE_all-Unnamed_122
Caption: the total 64 miRNAs identified, 50 had targets commonly predicted by all three software (**Supplementary Table 7**)

Paper: PMC10245807 (part 12 of 20)
